Paper: PMC6838100
Gene lists read by software from the paper's tables and supplementary files (Rummagene). Names were converted to human gene symbols, whatever the organism studied; row order is not kept.

Column: 41598_2019_50927_MOESM3_ESM.xlsx-TF_Downregulated_Genes-TF_NAME
Caption: interacting partner E2F131 (q-value < 0.05 with Benjamini & Hochberg adjustment, see Supplementary Table **S2**)  Supplementary Table S2
Genes (41): ZEB1, SP3, STAT3, MAZ, EGR2, MYC, ATF4, TCF3, NFIL3, MYB, KLF12, RFX1, REPIN1, GTF3A, MYCN, SF1, ZBTB14, SP1, REST, NFE2, MEIS1, IKZF1, EGR4, NKX2-1, MZF1, AHR, SMAD4, MYOD1, LEF1, MTF1, EGR1, FOXJ1, JUN, PATZ1, ELSPBP1, ESRRA, TCF12, HSF1, SREBF1, PAX4, E2F1
